Paper: PMC12453108
Source: Rummagene, which extracts columns of genes from supplementary tables. Genes are given as human symbols even where the study used another organism, and not in the table's order.

Column: tpa-109-e554.nxml-TABLE_1-Unnamed_0
Genes (17): KRT4 KRT3 KRT10 KRT14 KRT20 KRT17 KRT16 KRT15 KRT19 KRT24 KRT5 KRT1 KRT9 KRT7 KRT23 KRT18 KRT25
